Source: Rummagene, which extracts columns of genes from supplementary tables. Genes are given as human symbols even where the study used another organism, and not in the table's order.

Genes (17): AKAP17A, CARD10, CIAO2A, EFCAB7, GFPT2, KAZN, MAGI1, MT-ND5, NEFH, NHEJ1, NUMBL, POU6F2, STEAP4, STT3B, TOLLIP, WIZ, ZHX2
Column: CAM4-10-119-s001.docx-2-Table_S3_The_variants_identified_in_KURC1_Tem_P4_1_2_tumors
Caption: mice, and this was repeated until tumors became resistant to temsirolimus (Figure 1A; Table **S1**)  Supplementary Material  Click here for additional data file

Genes (21): ACSF3, ADAMTSL1, AIF1L, AMBP, BCL2L14, BPI, CD1E, EMILIN2, GPRASP3, IFI44, IQCF3, KRTAP19-8, OR1D2, OR4K14, OR4K17, PGF, SLC46A2, SLFN14, SNX30, SYT4, TMC7
Column: CAM4-10-119-s001.docx-3-Table_S4_Methylation_status_changes_after_temsirolimus_treatment_in_temsirolimus-resistant_xenograft_tumors_KURC3_1
Caption: mice, and this was repeated until tumors became resistant to temsirolimus (Figure 1A; Table **S1**)  Supplementary Material  Click here for additional data file

Genes (16): ANPEP, ANTXR1, BCAM, DPP4, EDIL3, EPS8, GRK3, GXYLT2, HHATL, IFI30, NR1H4, NTNG1, OXCT1, PGAM2, PLTP, STEAP3
Column: CAM4-10-119-s001.docx-4-Table_S5_mRNA_changes_after_temsirolimus_treatment_in_temsirolimus-resistant_PDX_tumors_KURC3_compared_with_temsirolimus-sensitive_xenograft_tumors_KURC1_1
Caption: mice, and this was repeated until tumors became resistant to temsirolimus (Figure 1A; Table **S1**)  Supplementary Material  Click here for additional data file

Paper: PMC7826464
